Paper: PMC11370636
Source: Rummagene, which extracts columns of genes from supplementary tables. Genes are given as human symbols even where the study used another organism, and not in the table's order.

Column: supplementary_data_1_bbae433.xlsx-Real_drug-target_interactions-Unnamed_2
Genes (1443): ABAT, ABCA1, ABCB1, ABCB11, ABCB4, ABCC1, ABCC2, ABCC8, ABCC9, ABCG2, ABL1, ABL2, ACAA2, ACACA, ACACB, ACADSB, ACAN, ACAT1, ACE, ACE2, ACHE, ACLY, ACO1, ACSL1, ACSL3, ACSL4, ACTB, ACVR1, ACVR1B, ACVR1C, ACVRL1, ADA, ADAM28, ADCY1, ADCY2, ADCY5, ADH1A, ADH1B, ADH1C, ADIPOR1, ADIPOR2, ADK, ADORA1, ADORA2A, ADORA2B, ADORA3, ADRA1A, ADRA1B, ADRA1D, ADRA2A, ADRA2B, ADRA2C, ADRB1, ADRB2, ADRB3, AGER, AGTR1, AGTR2, AHCY, AHR, AKR1B1, AKR1C1, AKR1C3, AKR1D1, AKT1, AKT2, AKT3, ALAD, ALB, ALDH1A1, ALDH1A2, ALDH1A3, ALDH2, ALDH5A1, ALDH7A1, ALK, ALOX12, ALOX5, ALOX5AP, ALPL, AMY2A, ANO1, ANPEP, ANXA1, AOC1, AOC3, AOX1, APEX1, APLNR, APOA1, APOB, APP, AQP9, AR, ARF1, ARFGAP1, ARFGEF1, ARFGEF2, ARG1, ARG2, ASAH1, ASIC1, ASIC2, ASIC3, ATF1, ATF2, ATF3, ATF4, ATF5, ATF6, ATF7, ATIC, ATM, ATP1A1, ATP1A2, ATP1A3, ATP1A4, ATP1B1, ATP1B2, ATP1B3, ATP1B4, ATP2A1, ATP2B1, ATP4A, ATP5F1A, ATR, AURKA, AURKB, AURKC, AVPR1A, AVPR1B, AVPR2, AXL, BACE1, BCHE, BCL2, BCL2L1, BCL2L2, BCR, BDKRB2, BGLAP, BIRC2, BIRC5, BMPR1A, BMPR1B, BMX, BRAF, BRD2, BRD3, BRD4, BRSK2, BST1, BTK, CA1, CA10, CA11, CA12, CA13, CA14, CA2, CA3, CA4, CA5A, CA5B, CA6, CA7, CA8, CA9, CACNA1A, CACNA1B, CACNA1C, CACNA1D, CACNA1F, CACNA1G, CACNA1H, CACNA1I, CACNA1S, CACNA2D1, CACNA2D2, CACNA2D3, CACNB1, CACNB2, CACNB3, CACNB4, CACNG1, CAD, CALCA, CALCRL, CALM1, CALM2, CALY, CAMK1D, CAMK1G, CAMK2A, CAMK2B, CAMK2D, CAMK2G, CAMKK1, CAMKK2, CAMLG, CAPN1, CASP1, CASP3, CASP8, CASP9, CASR, CATSPER1, CATSPER2, CATSPER3, CATSPER4, CBR1, CCKAR, CCKBR, CCL2, CCL7, CCL8, CCNA2, CCNB1, CCND1, CCND3, CCNE1, CCNT1, CCR2, CCR5, CCR8, CDA, CDC25A, CDC25B, CDC25C, CDH2, CDH5, CDIPT, CDK1, CDK2, CDK4, CDK5, CDK5R1, CDK6, CDK7, CDK8, CDK9, CDKN1A, CEL, CERS1, CES1, CETP, CFTR, CHAT, CHEK1, CHEK2, CHIA, CHRFAM7A, CHRM1, CHRM2, CHRM3, CHRM4, CHRM5, CHRNA1, CHRNA10, CHRNA2, CHRNA3, CHRNA4, CHRNA5, CHRNA6, CHRNA7, CHRNA9, CHRNB1, CHRNB2, CHRNB3, CHRNB4, CHRND, CHRNE, CHRNG, CHUK, CLC, CLCA1, CLCN1, CLCN2, CLCN3, CLCN6, CLCN7, CLCNKA, CLCNKB, CLK1, CLK2, CLK4, CMPK1, CNR1, CNR2, COMT, COX4I1, COX5A, COX5B, COX6A2, COX6B1, COX6C, COX7A1, COX7B, COX7C, COX8A, CPS1, CPT1A, CPT1B, CPT2, CRBN, CREB1, CRHR1, CSF1, CSF1R, CSF2RB, CSK, CSNK1A1, CSNK1D, CSNK1E, CSNK1G2, CSNK1G3, CSNK2A1, CSNK2A2, CSNK2B, CTNNB1, CTSB, CTSD, CTSK, CTSL, CXCL8, CXCR1, CXCR2, CXCR3, CXCR4, CYBA, CYBB, CYCS, CYP11A1, CYP11B1, CYP11B2, CYP17A1, CYP19A1, CYP1A1, CYP1A2, CYP1B1, CYP21A2, CYP27B1, CYP2A13, CYP2A6, CYP2B6, CYP2C18, CYP2C19, CYP2C8, CYP2C9, CYP2D6, CYP2E1, CYP2F1, CYP2J2, CYP3A4, CYP3A5, CYP3A7, CYP4F2, CYP51A1, CYSLTR1, CYSLTR2, CYTH2, DAGLA, DAGLB, DAO, DAPK1, DBH, DCK, DCLK2, DDC, DDR1, DDR2, DGAT1, DGAT2, DGKA, DHFR, DHH, DHODH, DHPS, DHRS3, DHRS4, DHX9, DIO1, DLAT, DMD, DNM1, DNM1L, DNM2, DNMT1, DNMT3A, DNMT3B, DOT1L, DPEP1, DPP4, DPYD, DRD1, DRD2, DRD3, DRD4, DRD5, DUSP1, DUSP6, DYRK1A, DYRK1B, EBP, EDNRA, EDNRB, EEF2, EGF, EGFR, EHMT1, EHMT2, EIF2S1, ELANE, ELN, ENG, ENOX2, ENPP1, ENTPD1, ENTPD2, ENTPD3, EP300, EPHA1, EPHA2, EPHA4, EPHA7, EPHB2, EPHB3, EPHB4, EPHB6, EPHX2, ERBB2, ERBB4, ERN1, ESR1, ESR2, ESRRA, ESRRB, ESRRG, EWSR1, F10, F2, F2R, F2RL1, F7, F8, F9, FAAH, FABP2, FABP4, FABP6, FADS1, FAP, FASLG, FASN, FBP1, FDPS, FDX1, FECH, FFAR1, FFAR4, FGF1, FGF2, FGFR1, FGFR2, FGFR3, FGFR4, FKBP1A, FLI1, FLT1, FLT3, FLT4, FNTA, FNTB, FOLR1, FOLR2, FOS, FOXM1, FPGS, FPR1, FRK, FSHR, FURIN, FXYD2, FYN, G6PD, GAA, GABBR1, GABBR2, GABRA1, GABRA2, GABRA3, GABRA4, GABRA5, GABRA6, GABRB1, GABRB2, GABRB3, GABRD, GABRE, GABRG1, GABRG2, GABRG3, GABRP, GABRQ, GABRR1, GABRR2, GABRR3, GAD2, GAK, GANAB, GANC, GART, GAST, GBF1, GCGR, GCK, GGCX, GH1, GHR, GHSR, GJA1, GJA10, GJA3, GJA4, GJA5, GJA8, GJA9, GJB1, GJB2, GJB3, GJB4, GJB5, GJB6, GJB7, GJC1, GJC2, GJC3, GJD2, GJD3, GJD4, GJE1, GLI1, GLI2, GLO1, GLP1R, GLRA1, GLRA2, GLRA3, GLRB, GLTP, GNAS, GNPTAB, GNRH1, GNRHR, GP9, GPBAR1, GPER1, GPR119, GPR17, GPR18, GPR35, GPR55, GPRC5A, GPT, GPT2, GRIA1, GRIA2, GRIA3, GRIA4, GRIK1, GRIK2, GRIN1, GRIN2A, GRIN2B, GRIN2C, GRIN2D, GRIN3A, GRIN3B, GRM1, GRM2, GRM3, GRM4, GRM5, GRM7, GRM8, GSK3A, GSK3B, GSR, GSTA2, GSTP1, GUCY1A1, GUCY1A2, GUCY1B1, HBA1, HCAR1, HCAR2, HCAR3, HCK, HCN1, HCN2, HCN3, HCN4, HCRTR1, HCRTR2, HDAC1, HDAC10, HDAC11, HDAC2, HDAC3, HDAC4, HDAC5, HDAC6, HDAC7, HDAC8, HDAC9, HEXA, HIBCH, HIF1A, HK2, HLCS, HMGCR, HMOX1, HNF4A, HNMT, HPD, HPGDS, HPRT1, HPSE, HRH1, HRH2, HRH3, HRH4, HSD11B1, HSD11B2, HSD17B1, HSD3B1, HSD3B2, HSP90AA1, HSP90AB1, HSP90B1, HSPA1A, HSPA5, HTR1A, HTR1B, HTR1D, HTR1E, HTR1F, HTR2A, HTR2B, HTR2C, HTR3A, HTR3B, HTR4, HTR5A, HTR6, HTR7, ICAM1, IDE, IDH1, IDH2, IDO1, IFNG, IGF1R, IHH, IKBKB, IKBKE, IL10, IL12A, IL12B, IL17A, IL1B, IL1R2, IL2, IL3, IL4, IL5RA, IL6, IL6R, IMPA1, IMPDH1, IMPDH2, INCENP, INPP5D, INS, INSR, INSRR, IRF3, ITGA2B, ITGA4, ITGA5, ITGAL, ITGAV, ITGB1, ITGB2, ITGB3, ITK, ITPR1, ITPR2, ITPR3, JAK1, JAK2, JAK3, JDP2, JUN, KCNA1, KCNA10, KCNA2, KCNA3, KCNA4, KCNA5, KCNA6, KCNA7, KCNAB2, KCNB1, KCNB2, KCNC1, KCNC2, KCNC3, KCND1, KCND2, KCND3, KCNE1, KCNE2, KCNE3, KCNE4, KCNH1, KCNH2, KCNH5, KCNH6, KCNH7, KCNJ1, KCNJ10, KCNJ11, KCNJ12, KCNJ14, KCNJ15, KCNJ4, KCNJ5, KCNJ6, KCNJ8, KCNK1, KCNK10, KCNK2, KCNK3, KCNK4, KCNK6, KCNK9, KCNMA1, KCNN1, KCNN2, KCNN3, KCNN4, KCNQ1, KCNQ2, KCNQ3, KCNQ4, KCNQ5, KCNS3, KCNT1, KCNT2, KCNU1, KCTD12, KCTD16, KCTD8, KDM1A, KDM4E, KDM6A, KDM6B, KDR, KEAP1, KIF11, KIT, KPNB1, KRR1, KRT12, KRT7, LAP3, LCK, LDHA, LDLR, LGALS1, LHCGR, LIPC, LIPE, LIPF, LIPG, LPAR1, LPAR3, LPAR5, LPL, LRAT, LRRK1, LRRK2, LTA4H, LTB4R, LTB4R2, LTF, LTK, LYN, M6PR, MALT1, MAOA, MAOB, MAP1A, MAP2, MAP2K1, MAP2K2, MAP2K4, MAP2K5, MAP2K6, MAP2K7, MAP3K1, MAP3K2, MAP3K7, MAP4, MAP4K5, MAPK1, MAPK10, MAPK11, MAPK12, MAPK14, MAPK3, MAPK7, MAPK8, MAPK8IP1, MAPK9, MAPKAPK2, MAPT, MCCC1, MCCC2, MCL1, MDM2, MDM4, MERTK, MET, METAP2, MGAM, MGLL, MGMT, MIF, MKNK1, MKNK2, MLNR, MME, MMP1, MMP12, MMP13, MMP14, MMP2, MMP25, MMP3, MMP7, MMP8, MMP9, MMUT, MPL, MPO, MRE11, MRGPRX1, MST1R, MT-ND1, MTNR1A, MTNR1B, MTOR, MTTP, MVK, MYBPC3, MYC, MYH2, MYLK, NAE1, NALCN, NAMPT, NAT1, NCF1, NCF2, NCF4, NCOA1, NCOA2, NDUFC2, NFATC1, NFE2, NFE2L2, NFKB1, NFKB2, NFKBIA, NGF, NGFR, NISCH, NMUR2, NNMT, NOS1, NOS2, NOS3, NOX1, NOX3, NOX4, NPBWR1, NPC1L1, NPEPPS, NPPB, NPR2, NPSR1, NPY1R, NPY2R, NPY5R, NQO1, NQO2, NR0B1, NR1H2, NR1H3, NR1H4, NR1I2, NR1I3, NR2C2, NR3C1, NR3C2, NR4A1, NR5A1, NT5C2, NT5E, NTRK1, NTRK2, NTRK3, NTSR1, NTSR2, ODC1, OGDH, OPRD1, OPRK1, OPRL1, OPRM1, ORAI1, ORM1, ORM2, OXT, OXTR, P2RX1, P2RX2, P2RX3, P2RX4, P2RX7, P2RY1, P2RY10, P2RY12, P2RY2, P4HA1, PAH, PAK2, PAK4, PANX1, PANX2, PANX3, PARP1, PARP15, PARP2, PARP3, PC, PCCA, PCCB, PDE10A, PDE11A, PDE1A, PDE1B, PDE1C, PDE2A, PDE3A, PDE3B, PDE4A, PDE4B, PDE4C, PDE4D, PDE5A, PDE6A, PDE6B, PDE6C, PDE6G, PDE6H, PDE7A, PDE7B, PDE8A, PDE8B, PDE9A, PDGFB, PDGFD, PDGFRA, PDGFRB, PDHA1, PDK1, PDK3, PDPK1, PGD, PGR, PGRMC1, PHKG2, PI4KA, PI4KB, PIK3CA, PIK3CB, PIK3CD, PIK3CG, PIK3R1, PIM1, PIM2, PIM3, PKD2, PKD2L1, PKIA, PKM, PKN1, PKN2, PLA2G1B, PLA2G2A, PLA2G2D, PLA2G2E, PLA2G4A, PLA2G6, PLA2G7, PLAT, PLAU, PLAUR, PLCB2, PLCB3, PLCD1, PLCG1, PLCG2, PLCL1, PLD2, PLG, PLK1, PLK2, PLK3, PLK4, PNLIP, PNP, POLA1, POLB, POLE, POLE2, POLE3, POLE4, POLR2A, POMC, PON1, PORCN, POU2F2, PPARA, PPARD, PPARG, PPAT, PPIA, PPID, PPIF, PPP1CA, PPP1CC, PPP2CA, PPP3CA, PPP3R2, PRDX5, PREP, PRKAA1, PRKAA2, PRKAB1, PRKAB2, PRKACA, PRKACB, PRKAG1, PRKAG2, PRKAG3, PRKAR1A, PRKCA, PRKCB, PRKCD, PRKCE, PRKCG, PRKCH, PRKCI, PRKCQ, PRKCZ, PRKDC, PRKG1, PRL, PRNP, PROC, PROS1, PROZ, PRSS1, PRSS2, PSEN1, PSMB1, PSMB10, PSMB2, PSMB5, PSMB8, PSMB9, PTAFR, PTCH1, PTEN, PTGDR, PTGDR2, PTGER1, PTGER2, PTGER3, PTGER4, PTGES, PTGFR, PTGIR, PTGIS, PTGR2, PTGS1, PTGS2, PTK2, PTK2B, PTK6, PTPMT1, PTPN1, PTPN11, PTPN2, PTPN6, PTPRS, PVR, PYGL, PYGM, QPCT, QPRT, RAC1, RAC2, RAF1, RAMP1, RARA, RARB, RARG, RARRES1, RBP1, RBP3, RDH11, RDH12, RDH13, RDH14, RDH5, RDH8, RELA, REN, RET, RETSAT, RHO, RHOA, RIPK1, RIPK2, RLBP1, RNPEP, ROCK1, ROCK2, RORA, RORB, RORC, ROS1, RPL10L, RPL11, RPL13A, RPL15, RPL19, RPL23, RPL23A, RPL26L1, RPL3, RPL37, RPL8, RPS2, RPS6KA1, RPS6KA2, RPS6KA3, RPS6KA6, RPS6KB1, RRM1, RRM2, RRM2B, RSL24D1, RUNX1, RXRA, RXRB, RXRG, RYR1, RYR2, RYR3, S100A1, S100A12, S100A13, S100A2, S100A4, S100A9, S100B, S100P, S1PR1, S1PR2, S1PR3, S1PR4, S1PR5, SAR1A, SCD, SCN10A, SCN11A, SCN1A, SCN1B, SCN2A, SCN2B, SCN3A, SCN3B, SCN4A, SCN4B, SCN5A, SCN7A, SCN8A, SCN9A, SCNN1A, SCNN1B, SCNN1D, SCNN1G, SDHA, SELE, SELP, SENP2, SERPINA6, SERPINE1, SGK1, SH2B3, SHBG, SHH, SI, SIAH1, SIGMAR1, SIRT1, SIRT2, SIRT3, SIRT5, SLC10A1, SLC12A1, SLC12A2, SLC12A3, SLC12A4, SLC12A5, SLC15A1, SLC15A2, SLC18A1, SLC18A2, SLC18A3, SLC19A2, SLC1A1, SLC1A2, SLC1A3, SLC22A11, SLC22A12, SLC22A2, SLC22A6, SLC22A8, SLC23A1, SLC25A4, SLC29A1, SLC29A4, SLC2A2, SLC46A1, SLC47A1, SLC47A2, SLC52A2, SLC5A1, SLC5A2, SLC5A4, SLC5A6, SLC5A8, SLC6A1, SLC6A11, SLC6A12, SLC6A13, SLC6A2, SLC6A3, SLC6A4, SLC6A5, SLC6A9, SLC7A11, SLC8A1, SLC9A1, SLCO1A2, SLCO1B1, SLCO1B3, SLCO1C1, SLCO2B1, SLK, SMAD3, SMO, SMPD1, SOAT1, SOAT2, SOD1, SOD2, SORD, SPHK1, SPHK2, SPTLC1, SPTLC2, SPTLC3, SQLE, SRC, SRD5A1, SRD5A2, SREBF1, SREBF2, SRPK2, SSTR1, SSTR2, SSTR3, SSTR4, SSTR5, STAT1, STAT3, STAT5B, STAT6, STK10, STK17A, STK17B, STK24, STK3, STK4, STS, SULT2B1, SUV39H1, SV2A, SYK, TAAR1, TAC1, TACR1, TACR2, TACR3, TBK1, TBXA2R, TBXAS1, TCF4, TEK, TERT, TGFB1, TGFBR1, TGM2, TH, THBD, THRA, THRB, TIE1, TLR4, TLR7, TLR8, TLR9, TNF, TNFRSF1A, TNFSF11, TNIK, TNK1, TNK2, TNKS, TNKS2, TNNC1, TNNC2, TNNI3, TOP1, TOP1MT, TOP2A, TOP2B, TP53, TPH1, TPO, TPP2, TPSAB1, TRHR, TRPA1, TRPC1, TRPC3, TRPC4, TRPC5, TRPC6, TRPC7, TRPM2, TRPM3, TRPM4, TRPM5, TRPM8, TRPV1, TRPV2, TRPV4, TRPV5, TSHR, TSPO, TTK, TTR, TUBA1A, TUBA1B, TUBA1C, TUBA3C, TUBA4A, TUBA8, TUBB, TUBB1, TUBB3, TUBB4A, TUBB4B, TUBD1, TUBE1, TUBG1, TXK, TXN, TXNRD1, TXNRD2, TYK2, TYMP, TYMS, TYR, TYRO3, UBA3, UBE2N, UGCG, UGT1A1, UGT1A6, UGT1A9, UGT3A1, ULK1, USP1, USP14, USP2, USP7, UTS2R, VCAM1, VCP, VDAC2, VDR, VEGFA, VKORC1, VKORC1L1, WAS, WASL, WEE1, XDH, XIAP, XPO1, YES1, ZACN, ZAP70
